Paper: PMC7705054
Gene lists read by software from the paper's tables and supplementary files (Rummagene). Names were converted to human gene symbols, whatever the organism studied; row order is not kept.

Column: main.nxml--Transcript
Caption: using a PrimeScript RT Regent Kit with gDNA Eraser (TaKaRa, Dalian, China). The primers (**Table 2**)  Primers of target genes used for quantitative real-time PCRGPX1SOD1HMOX1NRF2IL1BTNF-αMYD88TLR4TICAM1β-actin
Genes (7): GPX1, HMOX1, IL1B, MYD88, SOD1, TICAM1, TLR4
